Source: Rummagene, which extracts columns of genes from supplementary tables. Genes are given as human symbols even where the study used another organism, and not in the table's order.

Genes (6): AKAP17A, EIF2S3, KDM6A, PPP2R3B, PUDP, SLC25A6
Column: Table6.xlsx-Sheet1-Table_S6_Pearson_s_correlation_statistical_test_related_to_Figure_4I_The_significance_threshold_is_set_at_p_0_05; Table6.xlsx-Sheet1-Unnamed_1
Caption: Click here for additional data file

Genes (230): ABCB10, ADAM19, ALDH2, ALDOA, ANAPC5, ANLN, AOX1, APOBEC3B, APOBEC3C, ARHGAP26, ARHGEF2, ARPC5, ARPP19, ATP8A2, ATXN2, BMAL2, BMP6, BRD2, BTG2, C1orf122, C1orf216, C3orf52, C6orf62, CACNA2D1, CASP7, CBFB, CCL2, CCNC, CDO1, CEBPG, CEP128, CEP170, CHD4, CHORDC1, CLDN1, CLDN4, CLGN, CLU, CMPK1, CNN3, CNPY2, CNTN1, COL5A2, COX16, CPNE2, CPNE3, CRLS1, CRYAB, CYSTM1, DBI, DCP1B, DDB2, DDIAS, DDX60, DHRS3, DNAAF2, DNAH11, DNMBP, DOCK5, DUSP3, DUT, EID2, EIF3J, ELMO1, EPHA2, ERI1, ETS1, ETV4, EXOC4, FAM135A, FAM199X, FARSB, FHL1, FILIP1, FIP1L1, FLNC, FLYWCH1, FN1, FOSL1, FUCA1, FUT8, GADD45A, GCNT2, GGT1, GINS2, GLS, GMFB, GOLGA8B, GSKIP, GSN, GSTM3, HDAC5, HES1, HIP1R, HMOX1, HNMT, HSPB1, HSPE1, IGFBP5, IMPDH1, INPP5D, ITGB5, JOSD1, JUN, KCTD20, KHDRBS3, KIAA0232, KLK6, KRT7, LETM1, LIF, LIMS1, LIN54, LNX1, LOXL2, LPGAT1, LRRC17, LRRC58, MAN2A2, MAOA, MAP3K12, MAP3K8, MCC, MCM3AP, MKKS, MMP2, MMP9, MRPL55, MRPS26, MTMR10, MYO1E, NAA50, NADK, NDN, NDRG1, NDRG2, NDUFAF2, NDUFC2, NDUFS5, NEFL, NETO1, NIT2, NQO1, NTM, OPTN, P4HA2, PAQR4, PARD6G, PDCD6IP, PDE2A, PDGFRB, PHC1, PHF21A, PITHD1, PLCXD1, PLS1, PMM1, PODXL, PPP2R3B, PRDX3, PROCR, PSMA1, PSMA2, PSMD10, PSMG4, PTMS, PTPRM, RABGGTB, RPL12, RPL17, RPL23A, RPL41, RPS15A, RPS27L, RSRC2, SAT1, SERP1, SGTB, SH3KBP1, SH3PXD2B, SLC22A5, SLC25A10, SLC25A6, SLC27A5, SLC2A3, SLC36A4, SLC38A2, SNX16, SNX22, SOWAHC, SOX9, SPPL2A, SRPX, STARD7, STOM, SULT1A1, SVIP, SYAP1, SYNPO, TAP1, TCF7, TEP1, TFAM, TFCP2L1, TFRC, TGFBI, TGIF1, THSD4, TMEM167A, TNIP1, TRAF3, TRMT10C, TSPO, TTC4, USP14, USP32, VAT1L, VEPH1, WDPCP, WTIP, YEATS4, YRDC, YWHAQ, YY1AP1, ZBTB21, ZFP30, ZFX, ZMYND8, ZNF185, ZNF823
Column: Table11.xlsx-KS-DEGs_Vs_Liu_et_al_2019-Table_S11; Table11.xlsx-KS-DEGs_Vs_Liu_et_al_2019-Are_listed_the_239_DEGs_in_common_between_the_current_study_and_the_published_RNAseq_data_of_NRF1_overexpression_in_human_cells_Liu_et_al_2019
Caption: Click here for additional data file

Genes (114): AADAT, ABCB10, ADCYAP1R1, AHI1, ANLN, AP1S2, ARID4B, ARL5A, ASNSD1, ATP11B, B3GNT5, BRCA1, C5orf24, CABYR, CACNA2D1, CCDC138, CDO1, CEP170, CEP63, CHMP2B, CHORDC1, CLGN, CLK1, CNTN1, CPNE3, CXCL12, DNA2, EGR1, EID1, EIF1AX, ELF1, EMILIN2, EPC2, ESYT2, ETS1, ETV4, FAM135A, FARP2, FARSB, FLNC, FN1, GINS2, GLMN, GLS, GSKIP, GSPT2, HAUS3, HMOX1, HSD11B2, IGFBP5, INPP5D, INTS6, IQGAP2, KCTD1, KDM3A, KDM6A, KIAA0232, KIAA1143, KLHL14, LCA5, LIN54, LRRC58, MAFB, MAOA, MAP7D3, MID1, MMS22L, MTMR10, MTMR6, NQO1, NRP2, NSRP1, NUSAP1, OCLN, OSBPL1A, PDCD6IP, PHF21A, PI4K2B, PLCB4, PLS1, PTPRD, PTPRM, PWWP2A, RMI1, RNASEH2B, RNF138, RSPO4, RSRC2, SCML2, SEC31A, SESTD1, SGTB, SLC2A3, SLC36A4, SLC38A2, SMARCAD1, SULT1A1, TFAM, TFRC, TNRC6B, TRMT10C, TSPO, USP32, YEATS4, ZBED8L, ZBTB21, ZFP30, ZFX, ZNF184, ZNF367, ZNF440, ZNF521, ZNF639, ZYG11B
Column: Table11.xlsx-KS-DEGS_Vs_Wang_et_al_2019-Unnamed_1
Caption: Click here for additional data file

Genes (46): ABCB10, ANLN, CACNA2D1, CDO1, CEP170, CHORDC1, CLGN, CNTN1, CPNE3, ETS1, ETV4, FAM135A, FARSB, FLNC, FN1, GINS2, GLS, GSKIP, HMOX1, IGFBP5, INPP5D, KIAA0232, LIN54, LRRC58, MAOA, MTMR10, NQO1, PDCD6IP, PHF21A, PLS1, PTPRM, RSRC2, SGTB, SLC2A3, SLC36A4, SLC38A2, SULT1A1, TFAM, TFRC, TRMT10C, TSPO, USP32, YEATS4, ZBTB21, ZFP30, ZFX
Column: Table11.xlsx-KS-DEGs_Vs_Liu_et_al_Vs_Wang_et-Unnamed_1
Caption: Click here for additional data file

Paper: PMC8850648 (part 4 of 4)
